Gene lists read by software from the paper's tables and supplementary files (Rummagene). Names were converted to human gene symbols, whatever the organism studied; row order is not kept.

Genes (771): ABCG2 ABHD16B ABHD4 ABHD5 ABI3 ACKR3 ACOX1 ACP3 ACRBP ACSBG2 ACSS2 ACTA2 ACTN1 ACTR1B ADAM21 ADCK2 AFAP1L1 AHNAK AKR1C8 AKT1 ALDH4A1 ALS2CL AMD1 ANGEL2 ANGPT2 ANK3 ANKDD1A ANXA9 AOC1 AP1M2 AP1S1 APCS APIP APOC1 ARFRP1 ARHGAP17 ARK2N ARL2BP ARL6IP6 ASB13 ASB6 ASPN ATCAY ATOH8 ATP5F1B ATP5PF ATP6V0B ATP6V1C1 AZU1 BACH2 BAIAP2 BCL2A1 BCL2L11 BCL6B BEND2 BET1 BHLHA15 BIRC5 BNIPL BPIFA1 BPY2 BRINP1 BRINP3 BSPRY BST1 BTBD3 BUB1 BUB1B BZW2 C12orf60 C14orf119 C18orf32 C19orf73 C1S C3AR1 C6orf89 CA12 CABYR CALML5 CAMK1G CAMLG CAMTA2 CARD19 CASP2 CASP8 CAST CATSPERE CBL CCDC106 CCDC184 CCDC85A CCDC90B CCL4L1 CCN1 CCNE1 CCT3 CD37 CD38 CD47 CD53 CD83 CD99L2 CDC25C CDK16 CDK5 CDR2L CDRT15L2 CEACAM6 CEBPG CELF1 CENPB CENPM CENPP CENPT CEP72 CFAP68 CFD CFH CGREF1 CHCHD1 CHD4 CHGB CHKA CIMAP2 CITED2 CLDN10 CLEC3A CLIC2 CLPB CMC1 CMTM2 CNDP2 CNIH1 CNNM4 CNTNAP3 COG3 COPZ2 COX4I1 COX6B1 CPVL CRAT CRCP CREBZF CRIM1 CRIPTO CRK CRYGD CST1 CTAG2 CTSB CYCS CYP2E1 CYSLTR1 CYSTM1 CYTH4 CZIB DAP3 DAPK3 DCDC2 DDX20 DDX25 DDX55 DEFB119 DGKH DHH DHRS1 DHX16 DMRTA2 DNAAF19 DNAJC2 DNAL4 DNALI1 DNMT3A DNPH1 DPM1 DPP3 DPP8 DPY19L2 DPYSL3 DRG1 DSC2 DYNLRB1 DYNLT1 EBF1 EDIL3 EDN2 EDN3 EFNB1 EGLN2 EIF1 EIF2B2 EIF3K EIF3L EIF4E2 ELAVL3 ELF2 ELL EML1 EMP2 ENOX1 ENSA ENTHD1 EPB41L1 EPC1 EPCIP EPHB1 ERAP1 ERI1 ESAM ETNK1 FADD FAM110A FAM124A FAM177A1 FAM20B FARP1 FATE1 FBXL12 FBXL13 FBXL8 FBXO39 FBXO9 FCGR2B FCSK FGD2 FGFBP1 FGFBP3 FGL1 FHL3 FKBP2 FKBP8 FNIP1 FOXA3 FOXD4L6 FOXRED1 FRMD3 FSD1 FSIP1 FST FURIN FXYD1 FXYD5 FYTTD1 GATA3 GCSH GDF3 GDPD5 GFRA1 GFRA3 GID8 GINS2 GJA1 GJA5 GK3 GLO1 GLRX3 GLRX5 GLT1D1 GMEB1 GMPPA GPAA1 GPAM GPC5 GPHRA GPR176 GPS1 GRAMD1A GRHL3 GRK3 GRK7 GRPEL2 GSN GSTA4 GSTM5 GTF2E2 GTPBP3 GUCA1B H2AC11 H2AZ2 HAAO HAUS1 HELLS HERC3 HEY2 HHATL HID1 HINT3 HIPK1 HMOX1 HS2ST1 HSD17B11 HSD17B7 HSFX1 HSFY1 HSPA1A HSPA4 HSPA5 HSPA8 HSPE1 HTR7 HYOU1 ICAM4 IDNK IFFO1 IFI27L2 IFI30 IFIH1 IFNG IGFBP3 IKBIP IL13 IL1RN IL2 IL22 IMP4 INHBB INIP INPP5E INTS11 IRX3 ITK ITM2B ITPA IZUMO4 JADE1 JAML KBTBD6 KCNIP1 KCNJ3 KCNK17 KCNN2 KCNN3 KCNQ2 KCNQ5 KCNS3 KCNV1 KCTD4 KHDRBS3 KLF7 KLHDC1 KLHL14 KLK1 KLKB1 KPNA4 KRABD5 KRT6A KRTAP10-2 KRTAP19-2 LAMTOR3 LARP7 LBH LEFTY1 LGALSL LHFPL4 LLGL2 LPAR6 LRIG1 LRRC10 LRRC20 LRRTM4 LSMEM2 LTBR LUC7L LYPD5 MACIR MAGEA10 MAGEA9 MAGED1 MAN1B1 MAP4 MAP4K4 MAPK13 MARCHF5 MARVELD3 MATN2 MCM8 MCOLN2 MCU ME3 MEA1 MECOM MECP2 MED16 METAP1D METTL22 METTL3 MFAP4 MFSD6L MICOS13 MIMS1 MKNK2 MKRN2 MLF2 MMP13 MMP16 MMP7 MMP8 MNDA MOB3A MOBP MOCS2 MOGAT2 MPI MPP3 MRM3 MROH8 MRPL3 MRPS18A MT1F MTFR1L MTMR14 MUSK MVK MVP MYBPC1 NAALADL2 NANOGP8 NAPA NAPRT NAPSA NAT9 NBR1 NCAPH2 NDOR1 NDP NDUFB10 NDUFS8 NELL1 NEU4 NFIX NFKB1 NFU1 NKAIN2 NLN NLRP1 NME7 NOXA1 NPL NPM1 NPY4R NRN1L NSD2 NSFL1C ODAPH ODR4 OGFOD3 OGN OLFML2A OR10AG1 OR10K1 OR10Q1 OR14C36 OR14J1 OR1E1 OR2A12 OR2B3 OR2H1 OR2J2 OR2M3 OR2T4 OR3A2 OR4C13 OR4D10 OR4S2 OR51B4 OR51I1 OR52B2 OR5V1 OR6N2 OR8I2 OSBPL11 OTUB1 OTULIN P2RY2 PAK3 PAK5 PAMR1 PAQR5 PARVG PBK PBX4 PDE1A PDGFA PDK1 PEA15 PEPD PHAX PHF21B PHOX2B PHYH PI15 PIGM PIGO PIGU PITPNM1 PKIA PKIG PKP3 PLAT PLCD4 PLD5 PLEKHG6 PLEKHH3 PNO1 POGLUT2 POLD1 POLR2J2 PON2 POU3F2 PPARA PPIL6 PPM1A PPP1R10 PPP1R11 PPP1R35 PPP2R1A PREB PRH1 PRKAG3 PRNP PRSS58 PSG3 PSMA7 PSME2 PTPA PTPRD PTPRJ PUM2 PUS3 PUS7L PXK PYCR1 QDPR QKI R3HDM4 RAB14 RABGAP1L RAD51 RAD51D RAG2 RAMAC RAMP1 RBM23 RBM33 RBP4 REC8 RETREG1 RFC3 RFPL3 RFWD3 RGMA RGR RHBDD1 RHOT1 RNF128 RNF138 RNF141 RNH1 ROPN1B RPAP2 RPL18 RPL28 RPL3 RPS21 RPS6KB1 RPUSD3 RRAGC RSL24D1 RUNDC1 S100A7 S1PR5 SACM1L SAMD4B SASH3 SCARA3 SCD SCGB2B2 SCIN SCN4B SCNN1D SDF2L1 SDHD SEC31B SEPTIN1 SERPINA1 SERPINA4 SERPINB4 SF3B5 SH2D4A SH3BGR SHKBP1 SIGIRR SLA2 SLC12A7 SLC1A6 SLC22A13 SLC25A42 SLC25A43 SLC30A2 SLC35A4 SLC35B2 SLC36A4 SLC39A6 SLC41A1 SLC43A3 SLC46A3 SLC51A SLC52A1 SMAD6 SMAP1 SMC3 SMG9 SMIM14 SMOC2 SMPX SNX15 SNX9 SOHLH2 SORD SOSTDC1 SOX5 SPAG8 SPATC1 SPEF1 SPEG SPMIP6 SPNS2 SPRTN SRC SS18L1 SSBP2 SSR1 SSX3 STK40 STXBP2 STXBP4 STXBP5 SUPV3L1 SURF4 SVBP SWAP70 SYAP1 SYBU SYCE1 SYF2 SYNGR4 SYT11 TAAR6 TAAR8 TADA2A TAF13 TAFA2 TARS1 TAS2R14 TBCB TBCCD1 TBX5 TCEAL8 TCL1A TEKT3 TERF2 TES TESK1 TESPA1 TEX13B TEX264 THAP4 THAP5 TIMM21 TIMM9 TINAG TM4SF19 TMBIM4 TMCO1 TMCO5A TMED5 TMEM14C TMEM167B TMEM218 TMEM230 TMOD2 TMPRSS15 TNFRSF25 TNFRSF9 TNFSF13 TNFSF4 TNK1 TOB2 TP53I13 TP63 TPD52 TPI1 TPRKB TPSB2 TPSD1 TRABD TRAF4 TRAF6 TRARG1 TREM1 TREX2 TRIM69 TRMU TRNT1 TROAP TRPM3 TSHZ2 TSHZ3 TSPAN13 TSPAN16 TTC12 TTC23 TTC7B TTC8 TTI2 TTLL9 TUFM TWF1 TXNDC8 UBE2D3 UFL1 UGP2 USH1C USP30 USPL1 VASH2 VCAN VN1R1 VPS50 VRK2 WDR88 WFDC2 WIF1 WIPI2 WNT3 WSB1 XAGE2 XPO5 YAP1 YPEL1 ZBTB44 ZC3H15 ZCRB1 ZDHHC11 ZDHHC7 ZFX ZNF121 ZNF18 ZNF205 ZNF300 ZNF319 ZNF324 ZNF37A ZNF417 ZNF423 ZNF433 ZNF449 ZNF451 ZNF473 ZNF510 ZNF566 ZNF638 ZNF655 ZNF658 ZNF710 ZNF786 ZNF837 ZNF880 ZP4 ZSCAN5A ZUP1
Column: 12967_2018_1452_MOESM6_ESM.xlsx-DE_-_CTLA-4_-_Toxicity-Name
Caption: anti-CTLA-4 cohort, 723 DE antibodies associated with severe toxicity in the anti-PD-1 cohort, and 11**6**  Additional file 6: Table S5. Toxicity- and termination-associated antibodies. Lists of differentially expressed, strongly differentially expressed, filtered and curated antibodies associated with severe toxicity for anti-CTLA-4, anti-PD-1, or the combination

Genes (627): ABRACL ACKR5 ADAM15 ADCY9 ADGRG4 ADIRF AFAP1L1 AFAP1L2 AFG1L AGFG2 AGPAT4 AHCYL2 ALG10B ALG12 ALS2 AMPH ANG ANKRD54 ANKRD6 ANKRD7 ANXA2 AP2M1 APIP APOBEC3C APOL1 APOL3 AQP8 ARB2A ARFIP1 ARHGEF19 ARID3B ARL15 ARMCX4 ARPC5 ASB13 ASB6 ASF1A ASPH ATG101 ATG4B ATP5PB ATP6V0E2 B4GALT6 BBS4 BCAS2 BCL2L10 BMP7 BORCS7 BRD9 BRINP1 BTNL3 BYSL C11orf71 C18orf21 C19orf33 C1orf105 C3orf52 C5AR2 C6orf58 C7orf25 CABS1 CALD1 CALHM1 CAPZA3 CARS1 CATSPERE CAVIN3 CAVIN4 CBR3 CBX7 CCDC134 CCDC32 CCNE2 CCRL2 CD247 CD58 CDC73 CDIPT CELA1 CELA2A CEP43 CETP CFAP251 CFHR1 CFL1 CFP CHMP3 CHRNA7 CLCC1 CLCN4 CLGN CLIC2 CLOCK CNGB1 COG3 COL2A1 COLEC12 COX8A CP CPLX1 CPOX CROT CSAD CSNK1D CSTF2 CSTF2T CTHRC1 CTNNA2 CTNNA3 CTSA CTSG CTSS CTTNBP2NL CWF19L2 CYB5B CYGB CYP11B1 CYP26B1 CYP2B6 CYP2E1 CYP2R1 DCTPP1 DDAH1 DDAH2 DEMA1 DENND1B DEPP1 DGAT1 DIPK1A DNAAF11 DNAJB13 DNAJB4 DRC11 DUSP15 DUSP4 DUX1 E2F6 EDDM3A EDN1 EFCAB11 EFNA1 EIF2AK3 EIF4EBP3 ELAVL3 ELF1 EML1 ENOX1 ENY2 EPB42 EPHA4 EPS8 EPS8L2 ERCC6L2 ERG ERGIC3 EVI2A EWSR1 EXOSC3 EYA1 EZR F13A1 F3 FAM107B FAM177A1 FAM217B FAM241B FAM53C FAM76A FAM89B FBXO9 FCER1A FERMT1 FGF5 FNDC4 FOLR3 FOXF1 FOXM1 FOXP4 FYRD1 GADD45G GAGE4 GALP GARIN5B GDNF GEMIN6 GIN1 GINM1 GIP GLYATL1 GLYR1 GMCL1 GNPAT GOLPH3L GPR75 GPRC5A GPSM3 GRM3 GSTA4 GTF2H2C GTF2I GTF2IRD1 GUCA2B H2AZ2 H2BC15 HAAO HADHB HAPLN4 HCST HDGFL1 HELB HEMGN HEPACAM2 HGD HIBCH HK2 HLA-DPB1 HOXD3 HP HPD HS3ST3A1 HSDL2 HSPA2 HYOU1 ICMT ID3 IFI30 IFITM1 IGFBP1 IL17RD IL1RAP IL1RN IL9 ILRUN ING3 INTS13 INTS6L IPO8 ITGA5 JKAMP KCNH4 KCNIP2 KCNK10 KCNK12 KCNK17 KCNMB3 KCNN4 KCTD18 KDM4A KHDC1 KIAA1191 KIFC3 KIR2DL4 KIR2DL5B KITLG KLK1 KLK11 KMT5B KRAS KRT9 LAD1 LAMC1 LAMTOR1 LASP1 LCN8 LCTL LDAF1 LILRA4 LIMS1 LIMS3 LIPT1 LKAAEAR1 LRR1 LRRC46 LRSAM1 LSM3 LSM8 LSMEM2 LYPLAL1 LYSMD2 MAFK MAGEA4 MAGED1 MAP1LC3B MAP2K4 MAPK1 MAPRE1 MARVELD1 MAS1 MAS1L MBNL2 MC4R MDFI MED6 MEST METTL13 MINDY4 MOCOS MOGAT2 MOK MPPE1 MPV17L2 MRE11 MROH8 MRRF MTAP MTCH2 MTFMT MVP MYOZ2 NAA20 NAIF1 NALCN NAPRT NARF NBPF20 NCK2 NCOA4 NDP NDUFS1 NDUFS7 NECAP1 NFE2L2 NFIC NHERF1 NHSL2 NHSL3 NIFK NKX2-1 NKX2-2 NOAZFP NOL3 NOL6 NPHP1 NR1H3 NR3C2 NRCAM NTRK3 ODF2 ODR4 OR10A3 OR13G1 OR4K1 OR5P3 OR6B3 ORC4 OSGIN1 OTOP3 OXGR1 OXSR1 P2RY12 P4HTM PAAF1 PAFAH1B2 PAGE1 PCBP4 PCDHA7 PCDHGA5 PCED1B PCP4L1 PDCD1 PDE1B PDIA6 PDP2 PDRG1 PEX10 PEX11B PEX16 PEX19 PFDN2 PGM5 PHF10 PHPT1 PIBF1 PIGM PIGS PIK3R4 PIM3 PIN1 PITX1 PKNOX1 PKNOX2 PLA2G4C PLOD2 PLS3 PLXNA4 PNPO POLD3 POLDIP2 POLR2F PORCN POTEA PPARA PPHLN1 PPP1R10 PPP1R13B PPP1R3A PPP1R7 PPP2R5A PPRC1 PPWD1 PRKCB PRKRIP1 PRR16 PRRC2B PRRX1 PRSS21 PSEN1 PSMA6 PSMB5 PSMC1 PSMD4 PSMG3 PTPN7 PTPRE PTPRR PTTG1 PUDP PWWP3B PXMP4 PXN PYCARD RAB23 RAB7B RABGGTA RACGAP1 RAMAC RAPGEF3 RAX2 RBM7 RBMS3 RCAN3 RCOR3 RD3 RECK REG1A RELT RFX3 RFX5 RGP1 RGS16 RHBDD1 RHOT2 RMC1 RNF115 RNF216 RNF6 ROMO1 RPL10A RPS21 RPS3A RPS6KB2 RPS7 RSAD2 RSPH10B2 RTN3 RTP3 RUBCNL RWDD3 S100A3 SBSN SCG5 SCO2 SCP2 SCRG1 SDCBP SDHA SEC16B SECISBP2L SERINC2 SERTAD2 SESN1 SFR1 SH3BGRL2 SH3BP1 SH3BP2 SHCBP1L SHD SHTN1 SIGIRR SIM2 SKIL SLC10A3 SLC10A5 SLC10A6 SLC12A9 SLC13A2 SLC13A3 SLC16A7 SLC18A3 SLC22A11 SLC24A5 SLC25A23 SLC25A47 SLC29A4 SLC2A11 SLC2A12 SLC2A13 SLC35B1 SLC35B4 SLC35D2 SLC36A1 SLC4A2 SLC5A7 SLTM SMAP1 SMTN SMTNL2 SNX13 SOAT2 SOCS2 SOFU1 SORBS2 SP110 SPACA3 SPACA7 SPACDR SPAM1 SPATA9 SPC25 SPDEF SPHK1 SPMIP10 SS18L1 SSU72 ST8SIA4 STAM STBD1 STEAP2 STPG1 STX8 STYX SUGCT SWAP70 SYTL2 TAB1 TAOK3 TARBP2 TATDN1 TAX1BP1 TBCB TBCE TBL1X TBXAS1 TCAF1 TCAP TCF3 TEFM TGFBRAP1 TGM4 TIAL1 TICAM2 TLE1 TLR5 TLR7 TLX3 TMC7 TMEM138 TMEM139 TMEM167A TMEM192 TMEM243 TMIE TMIGD3 TMOD2 TMSB4Y TMUB2 TNFRSF25 TNNI1 TOMM6 TPD52L2 TPK1 TPTE TRIM47 TRIM5 TRIM51 TRIM59 TRMT2B TSLIG3A TSPAN31 TSSK1B TTC33 TTC6 TTL TTYH1 UBE2L3 UBE2M UBXN8 UGT2B4 UNC119 USP15 USP25 VKORC1 VNN1 VXN WBP11 WDFY2 WDR18 WDR6 WDR75 WNT7B XKR4 XKR6 XPR1 YIF1B YWHAH ZBTB21 ZC2HC1C ZC3H7B ZFC3H1 ZFP92 ZMYM5 ZNF225 ZNF253 ZNF273 ZNF285 ZNF322 ZNF443 ZNF446 ZNF449 ZNF461 ZNF496 ZNF672 ZNF679 ZNF800 ZNF839 ZNG1A ZYX
Column: 12967_2018_1452_MOESM6_ESM.xlsx-DE_-_PD-1_-_Toxicity-Name

Genes (983): A1CF AADAC AASDH ABCD1 ABT1 ACHE ACP3 ACSM3 ACTL6B ADAD1 ADAM15 ADAM2 ADAMTSL1 ADGRG5 ADO ADRB2 ADRB3 AGFG1 AGL AIMP1 AIRIM AKAP17A AKAP5 AKR1C8 AKTIP ALDH1L1 ALDH4A1 ALOX12 AMOTL1 ANGPT1 ANKHD1 ANKRD1 ANKS3 ANO10 AP1M2 AP3D1 AP3M1 APCS APLN APOC1 APOC4 APP AREG ARFGAP1 ARFGAP2 ARHGAP36 ARHGDIB ARHGEF3 ARHGEF4 ARL4C ARL8A ARRDC4 ARSG ARV1 ASAH2B ASB3 ASCC2 ASCC3 ASIC2 ASPSCR1 ATAD5 ATOH7 ATOSB ATP2A1 ATP5MF ATP6V0A1 ATP6V0E1 ATP6V1C1 ATP6V1E2 ATRIP AVPI1 AZI2 AZU1 B3GALT1 BABAM1 BABAM2 BBS10 BBS7 BCL7C BECN1 BICRA BIRC3 BIRC7 BLOC1S1 BMAL1 BMERB1 BNIP3L BPNT2 BRCC3 BRD3 BRD4 BSG BSPRY BTNL9 BUB3 BUD31 C1QTNF3 C1S C4orf36 C5AR2 C7orf33 CABYR CACNB1 CACNG6 CALCOCO1 CALCR CAMK4 CANT1 CAPS2 CASQ2 CBR1 CCDC7 CCDC70 CCDC74A CCL28 CCR9 CCSER2 CD58 CD79B CD83 CD8A CD8B CDC23 CDC37 CDC42 CELA2B CELA3A CELF2 CENPT CENPU CEP72 CFAP141 CFAP68 CFHR5 CHD2 CHI3L1 CHLSN CHST12 CHST8 CIB3 CIMAP2 CIRSR CKLF CLCN5 CLCNKA CLEC3A CLEC7A CLIC2 CLIP3 CLK2 CLSTN1 CLSTN3 CLTRN CMBL CMKLR1 CMKLR2 CMTM2 CMTM3 CNEP1R1 CNPY3 CNR2 COL4A3 COLEC11 COLEC12 COMMD10 COQ2 CORO2A COTL1 COX5A COX5B CPEB2 CPNE4 CPNE7 CPVL CRAT CRP CRTAM CSAG2 CSGALNACT1 CSNK1G1 CTBP1 CUL1 CUTA CYB561A3 CYBRD1 CYP26B1 CYP4F12 DAO DCLRE1B DCP1B DCUN1D3 DDI1 DDRGK1 DDX59 DDX6 DEDD DEFA1 DGKA DHCR7 DHDH DHX40 DIMT1 DIPK1B DLX4 DMC1 DMRTA1 DNAJC19 DNTTIP1 DOK5 DPP4 DPPA4 DPY30 DRG1 DTD1 DTWD1 DTX2 DUSP10 DUSP26 DVL1 DVL2 DXO DYNC2LI1 EDA2R EDN1 EEF1A2 EEPD1 EIF2AK2 EIF2S2 EIF4H ELF1 ELL3 ELMOD3 ELOF1 ENSA EPB41L2 EPB41L3 EPCIP EPHB6 ERAS ERCC5 ERO1A ETFRF1 EVI2A EWSR1 EXOG EYA2 F13A1 FABP3 FAF1 FAM180A FAM222B FAM3A FAM9C FANCA FANCC FAS FBXL2 FBXL3 FBXO22 FBXO24 FBXW2 FCER1A FCN3 FCRL2 FDCSP FEN1 FEZF1 FGD5 FGF12 FGF13 FGFBP1 FGFBP2 FGFR1OP2 FIBIN FILIP1 FITM1 FKBP2 FLII FMO3 FNDC11 FNDC5 FNIP1 FOLR3 FOXO3 FOXP1 FOXP2 FOXP4 FOXRED2 FRS3 FSAF1 FSIP1 FSTL3 FUZ GABRG1 GAS7 GATAD2B GBP4 GCGR GDF11 GGPS1 GIGYF2 GINS4 GIP GLP2R GLT1D1 GLYR1 GMPS GNAS GNLY GORAB GOSR2 GPATCH1 GPATCH4 GPD1 GPLD1 GPR157 GPR34 GPR84 GPRC5B GRB2 GRK1 GRM3 GRPEL1 GRXCR1 GSTA4 GTF2H1 GTF3C2 GTPBP3 GTPBP6 GTSE1 GYG2 GYPA H1-0 H1-1 H1-10 H1-8 HAAO HACL1 HAUS2 HAUS6 HCAR1 HDHD2 HEMK2 HEPACAM2 HES5 HHEX HHIPL2 HINT3 HIPK3 HLA-DOB HMGA1 HMGN2 HMX2 HNF1B HNRNPAB HNRNPUL1 HOPX HOXA1 HOXB7 HOXC13 HOXC6 HOXD1 HP1BP3 HR HS6ST1 HSD11B1L HSPA12A HSPB3 HTR3A ICAM4 IFNA16 IFNA2 IFNL3 IFT22 IGFL2 IGIP IGL IGLL1 IL11 IL12A IL15RA IL16 IL2 IMP3 ING1 ING3 INPP5F INS-IGF2 INTS10 INTS3 IP6K2 IPO11 IPO13 IRAK4 IRF1 ISG20 IST1 ISYNA1 ITM2B ITPKC JAM3 JUP KARS1 KAT7 KCNG4 KCNIP3 KCNK12 KCNK16 KCNQ5 KCNS1 KDM4D KIF19 KISS1 KLF1 KLHL14 KLK14 KLRG1 KRAS KRT16 KRT34 KRTAP5-2 KRTAP5-4 KRTAP5-8 KRTAP6-2 KRTAP9-8 L3MBTL3 LACRT LACTB LAIR2 LAMP2 LAPTM5 LARGE2 LARP1 LCE1D LGALS14 LGALS9 LHPP LIF LIG1 LIG3 LIPC LLGL2 LMNTD1 LMO1 LMX1B LPAR5 LPCAT3 LPL LRRC32 LSMEM1 LSMEM2 LTB LTV1 LY6D LY6G6C LYSMD4 LZTS1 M6PR MACROD1 MACROH2A1 MAFF MAFG MAGEA2 MAGEB3 MAGEF1 MAL MALL MAP3K7 MAP4K4 MAP4K5 MAPK13 MAPK3 MAPKAP1 MARCHF8 MARCO MARK4 MATK MBIP MCAM MCFD2 MCOLN2 MECR MED17 MED28 MED30 MEOX1 MEST MFAP3L MFNG MFSD12 MICA MIS18BP1 MKNK2 MLF1 MLKL MLST8 MLXIPL MMACHC MNT MOB1A MOB4 MOV10 MPHOSPH6 MPI MPO MRFAP1L1 MRGPRX3 MRPL30 MRPS18A MRPS2 MRPS34 MSRB1 MT1A MTDH MTERF3 MTG1 MTMR2 MTMR8 MTX2 MUCL1 MYOZ1 NAALAD2 NAP1L2 NAPSA NCK2 NCOA2 NCS1 NDFIP1 NDP NDUFA11 NDUFV3 NELL1 NFAT5 NHERF4 NICN1 NINJ2 NKX2-3 NLGN4X NLN NLRP2 NLRP3 NME8 NOC4L NOTUM NR2E1 NR2F2 NR3C1 NR4A2 NR5A2 NRN1L NSF NT5DC1 NTAN1 NTSR2 NUDCD1 NUMBL NUP133 NUP42 NUP85 NUSAP1 NXPH4 NXT2 OCEL1 OCIAD1 ODR4 OGFRL1 OGG1 OPA1 OR10G9 OR10P1 OR10X1 OR10Z1 OR12D3 OR1J1 OR4K13 OR52N4 OR52W1 OR6C1 ORAI1 OSM P2RX1 P2RX7 PABIR3 PAQR3 PARN PCDH10 PCDHA2 PCDHAC2 PCDHGA11 PCDHGA2 PCDHGC4 PCGF3 PCM1 PCYT2 PDE6D PDLIM5 PDS5B PEX1 PEX11A PEX3 PGS1 PHF20L1 PI4K2A PIGQ PIH1D1 PIKFYVE PLAAT4 PLAGL1 PLEKHA7 PLEKHJ1 PLEKHO1 PLGRKT PLIN3 PLOD3 PLPP7 PLXNC1 PNPT1 POF1B POFUT2 POLB POLDIP2 POLR1D POLR2C POMC PON2 PPA2 PPFIA4 PPHLN1 PPIA PPM1N PPP1R10 PPP1R12A PPP1R1A PPP2R5A PPP3R2 PPP6C PQBP1 PRDX2 PREB PRICKLE3 PRIM1 PRKCH PRKD2 PRKX PRMT8 PROCA1 PROM1 PROX2 PRP4K PRPF31 PRR22 PRR7 PSMA1 PSMB1 PSMB4 PSME1 PSRC1 PTDSS1 PTDSS2 PTF1A PTGER3 PTGES2 PTPA PTPN20 PTPN23 PTPRD PTX4 PYCR1 PYROXD2 PYURF R3HDML RAB26 RAB39B RAB3C RAB40B RAB8A RAB8B RAD51AP1 RAD54B RAG2 RAMP1 RANGRF RAP1GDS1 RAPH1 RASGEF1A RBBP4 RBM19 RBM34 RBM7 RBP4 RBPJL RBPMS RCAN2 RCL1 RDH14 REDIC1 REEP3 RELT RET RETNLB RFC5 RFX4 RGMA RGN RGR RGS10 RGS12 RGS3 RGS7 RHOD RHOT1 RHOXF1 RIPK1 RIPK2 RMND5A RNASEL RND2 RNF148 RNF38 RNF39 ROBO3 RPH3AL RPL14 RPL18A RPL35 RPS16 RPS17 RPS19BP1 RTN2 RTN4 RTN4IP1 RYBP S100A7A S1PR5 SAMD1 SAMD4A SAP18 SART1 SCGB2A2 SCNN1A SCRG1 SDHD SDSL SEC23B SEC23IP SEL1L3 SELENOK SELENOS SENP2 SEPTIN1 SEPTIN10 SERPINA3 SERPINE2 SFT2D1 SFXN1 SGK3 SGO2 SH2D4A SH3BGR SH3BP2 SH3D19 SH3GLB1 SHANK2 SHTN1 SIRT6 SLC10A1 SLC10A3 SLC16A1 SLC16A5 SLC17A4 SLC22A8 SLC25A26 SLC25A38 SLC27A3 SLC2A3 SLC2A8 SLC30A6 SLC30A7 SLC31A2 SLC35B2 SLC38A10 SLC38A5 SLC38A7 SLC39A3 SLC40A1 SLC41A1 SLC45A3 SLC46A3 SLC47A1 SLC52A3 SLC7A10 SLC7A11 SLC7A3 SLC7A9 SLC9A6 SLFNL1 SLURP1 SLX1A SMNDC1 SMS SNAP23 SNX9 SOD3 SORD SPAG6 SPANXB1 SPATA20 SPINT2 SPMAP2 SPRY2 SRCIN1 SRPK2 SRPRA SS18L1 ST3GAL6 ST7 STARD10 STARD3 STAT5A STIP1 STK3 STK39 STN1 STOX1 STS STX11 STX3 SULT1A1 SULT1A3 SULT1B1 SULT2A1 SUMO1 SV2A SYAP1 SZRD1 TADA2A TADA2B TAF1A TAF5L TAS2R13 TAS2R14 TAS2R45 TBC1D7 TBK1 TBL2 TBXAS1 TCAP TCEAL6 TCERG1L TCF19 TCL1A TCN2 TCP1 TCTN2 TDG TENT5D TFAP2A TFAP2B TFAP2C TFPI THEM4 THUMPD2 TICAM2 TIMM9 TIPRL TIRAP TLR1 TLR9 TMEM178A TMEM182 TMEM200A TMEM259 TMEM59 TMEM62 TMEM79 TMEM98 TMIE TMOD1 TMUB1 TNFRSF18 TNFRSF25 TNFSF18 TOMM70 TP53TG3 TPD52L1 TPD52L3 TPM2 TPP1 TRAF4 TRAP1 TRAPPC14 TREX1 TRIM10 TRIM33 TRIM5 TRMT44 TSLIG3A TSPAN1 TSPAN17 TSPYL6 TTC7B TTC9B TTI2 TTLL9 TUBA1C TUBB6 TUBGCP3 TXNDC12 TXNL4B UBA1 UBE2D2 UBE2E3 UBE2S UBE2W UCP2 ULK3 UMOD UNC13D UNKL USP16 USP25 USP36 USP44 USP45 VAMP5 VAPB VARS1 VASH1 VASN VASP VCY VEGFC VGLL4 VILL VKORC1 VKORC1L1 VPS29 VWC2L VWCE WAS WASF3 WDR47 WDR77 WFDC11 WWOX XAF1 XCL1 XRCC1 YAE1 YBX1 YIF1B YIPF4 YPEL1 YWHAB YWHAZ ZBTB44 ZCCHC7 ZCRB1 ZFYVE19 ZHX1-C8orf76 ZNF117 ZNF22 ZNF221 ZNF239 ZNF280C ZNF3 ZNF311 ZNF32 ZNF385A ZNF385B ZNF385D ZNF398 ZNF451 ZNF599 ZNF671 ZNF684 ZNF710 ZNF711 ZNF740 ZNF771 ZNF785 ZNF79 ZSCAN5A
Column: 12967_2018_1452_MOESM6_ESM.xlsx-DE_-_Combined_-_Toxicity-Name

Genes (450): ABHD16B ABHD4 ABI3 ACOX1 ACP3 ACSBG2 ACSL6 ACTL6A ADI1 AFAP1L1 AFG1L AHNAK AIF1 AKR1C8 AKT1 ALDH4A1 ANGEL2 ANXA11 ANXA8 ANXA9 AP1M2 AP1S1 APCS ARFRP1 ARHGAP17 ARHGEF16 ARL2BP ASPN ATCAY ATP5F1B ATP5F1C ATP6V0B ATP6V1C1 AZU1 BACH2 BCL2A1 BCL2L11 BET1 BHLHA15 BIRC3 BLVRB BOLL BZW2 C11orf68 C12orf60 C14orf119 C6orf89 CA12 CACFD1 CALML5 CAMK1G CAMTA2 CASP2 CASP8 CAST CATSPERE CBLB CCDC184 CCDC90B CCN1 CCT3 CCT7 CD38 CDC23 CDR2L CDRT15L2 CEBPG CELA3A CELF1 CENPB CFAP61 CFAP68 CFH CGREF1 CHD4 CHGB CHKA CHMP3 CIAO2A CLEC3A CLUL1 CMTM1 CMTM2 CNIH1 CNTNAP3 COG3 COL5A2 CPA5 CPLX2 CRABP1 CRACR2B CREBZF CRK CRTAC1 CRYGD CRYM CTAG2 CTSB CYP2E1 CYP4F11 CZIB DAPK3 DCDC2 DCTN2 DDIAS DFFA DHX16 DIRAS3 DLG4 DMP1 DNAJC11 DNALI1 DNMT3A DNPH1 DPP3 DPY30 DRAP1 DRG1 EBF1 ECH1 EDN3 EIF2B2 EIF2B5 EIF3E EIF3F EIF3K EIF3L ELF2 ELF5 ELL ELP5 EML1 EPB41L1 EPC1 ERICH2 ESR2 EZHIP F2 FABP4 FAM124A FAM177A1 FCGR2B FERMT2 FGF13 FKBP8 FRMD3 FSIP1 FST FUT8 G6PD GAGE4 GATA1 GCSH GDI1 GDPD5 GGA1 GGT6 GID8 GINS2 GJA1 GLRX3 GLRX5 GMEB1 GNB1 GNPNAT1 GP1BB GPS1 GRK7 GRPEL2 GSN GSTM5 GTF3C3 GTPBP3 H2AC11 H2AZ1 HAAO HACL2 HAUS1 HEY2 HIBCH HID1 HINT3 HIPK1 HOATZ HR HSD17B7 HSD3B2 HSFX1 HSFY1 HSPA1A HSPA8 HSPA9 HSPB3 HSPE1 HTN1 IFFO1 IFI27L2 IFIH1 IL1RN INPP5F IRF6 IRX3 ITM2C KBTBD7 KCNIP2 KCNS3 KCTD18 KHDRBS3 KIAA1143 KLF7 KRR1 LARP7 LGALSL LRFN1 LSM5 LSMEM2 LTBR LTF LUC7L MAGEA10 MAGEA9 MAGED1 MAP3K6 MAP4 MAP4K2 MAPK10 MCM8 ME3 MECP2 MED7 MESP2 METTL22 MINDY1 MINDY4 MKNK1 MLF2 MOCS2 MOGAT2 MRPS31 MTCP1 MVK MVP MX1 NAALAD2 NAALADL2 NANP NANS NAPA NAPSA NAT9 NCAPH2 NDOR1 NDP NDUFA13 NEDD9 NEU4 NFKB1 NFU1 NFYA NIBAN1 NKAIN2 NKRF NLN NR1H3 NSD2 NSFL1C NUB1 OCM ODAD2 ODAPH OPN1SW OR2H1 OR2T4 OR4C13 OR4S2 OR52B2 OR5A1 OR6N2 OSBPL11 OTUB1 OTUD5 OTX2 PACC1 PAK5 PALS1 PAQR5 PARVG PBK PCED1A PCSK4 PEA15 PEPD PGM2 PKIG PLCD1 PLCD4 PLD3 PLD5 PLEKHG5 PLIN3 PNP PPID PPM1A PPP1R7 PPP2R1A PRDX1 PRH1 PRKAG3 PRSS16 PSAT1 PSMA5 PSME2 PTCH1 PTPRD PUS7L PVALB PXK PYCR1 PYCR2 QKI RAB14 RAB27A RAG2 RAMAC RAP1GAP RBM41 RBP3 RBP5 REC8 RFPL3 RFWD3 RGR RNF141 RNH1 ROPN1B RPUSD3 RRAGC RUBCNL RUNDC1 RUNDC3A RUNDC3B S100A2 S100B SAC3D1 SACM1L SASH3 SCIN SERPINA1 SERPINA4 SERPINB1 SERPINB4 SERPINB6 SF3B4 SGK3 SH3BGR SHKBP1 SKIC3 SKP1 SLC12A4 SLC12A7 SLC1A3 SLC1A6 SLC25A42 SLC26A6 SLC35A4 SLC35B2 SLC35C1 SLC4A1AP SLFNL1 SLITRK4 SMC3 SMIM12 SMOC2 SMPX SNRPC SNX15 SNX9 SOHLH2 SORD SPATA20 SPATC1 SRPK2 SS18L1 SSBP4 SSR1 STEAP3 STK16 STXBP4 SULT2B1 SUPV3L1 SWAP70 SYAP1 SYT9 TAF13 TAF7 TARS1 TBC1D23 TBC1D9B TBCCD1 TCF3 TESK1 TESPA1 TEX13B TGM1 THAP5 THEM6 THOP1 THRSP THY1 TINAG TJP1 TLK2 TMCO1 TMEM230 TMOD2 TNFRSF1B TNFSF13 TOMM70 TPD52 TPD52L1 TPI1 TSHZ2 TSPAN7 TTI2 TUBB2B TUFM TYW5 UBALD2 UGP2 UGT2B15 URM1 USH1C VCL VPS50 VRK2 VSNL1 WWOX XAGE2 YAP1 ZBTB44 ZDHHC9 ZKSCAN3 ZNF18 ZNF300 ZNF326 ZNF510 ZNF566 ZNF638 ZNF655 ZPR1
Column: 12967_2018_1452_MOESM6_ESM.xlsx-Filtered_-_CTLA-4_-_Toxicity-Name

Paper: PMC5880088 (part 1 of 2)
